Paper: PMC2955712
Gene lists read by software from the paper's tables and supplementary files (Rummagene). Names were converted to human gene symbols, whatever the organism studied; row order is not kept.

Column: supp_dsq019_dsq019supp_table5.xls-Sheet1-Supplementary_Table_S5
Caption: Supplementary Data
Genes (662): A2M, ACAD8, ACTA2, ACTB, ACTG1, ACTG2, ACTL6A, ACTN4, ACTR2, ACTR3, ADAM23, ADRB1, ADRB2, AGO2, AKT1, AKT2, ALYREF, AP1B1, AP1G1, AP1G2, AP1M1, AP1M2, AP1S1, AP1S2, AP3B1, AP3B2, AP3M1, AP3S1, AP3S2, APBA1, APBB1, APH1A, APH1B, AR, ARHGEF7, ARID4A, ARID4B, ARNT, ARPC1B, ARPC5, ARRB2, ASCC3, ASF1A, ASF1B, ATRX, ATXN7, AXIN1, BCAR1, BCL2, BEX2, BGN, BLM, BMI1, BMP2, BMP4, BMPR1A, BRMS1, BRMS1L, BSG, BTRC, CACNA1A, CALR, CAMK2D, CAND1, CAP1, CARD11, CARM1, CASK, CAV1, CAV3, CBL, CBX3, CBX5, CCN1, CCN2, CCNA2, CCNB1, CCNB2, CCND1, CCND2, CCND3, CCNE1, CCNT1, CCNT2, CCNY, CCT4, CCT5, CCT6A, CD151, CD53, CD81, CD9, CDC20, CDC34, CDH1, CDK2, CDK4, CDK5, CDK6, CDYL, CEBPA, CENPA, CFL1, CHMP2A, CHMP2B, CHMP4A, CHMP4B, CHMP4C, CHRNA4, CHRNB2, CIB1, CIRBP, CKS1B, CLDN1, CLTC, COPS7A, COPS8, CORO2A, CPSF4, CREB1, CRK, CRY1, CRY2, CSNK2A1, CSNK2A2, CSTF2, CTBP1, CTBP2, CTNNB1, CTNND2, CTTN, CUL1, CUL2, CUL3, CUL4A, CUL4B, CYCS, CYFIP1, DDX17, DDX20, DDX21, DDX3X, DDX42, DDX5, DDX6, DHX15, DHX16, DHX38, DMC1, DNM1, DNMT3A, DNMT3B, DOCK1, DTNA, DYSF, E2F1, E2F4, E2F5, EAF2, EEF1A1, EEF2, EFTUD2, EHMT1, EHMT2, EIF1AX, EIF4A3, ELOC, ENTPD1, EPC1, EPN1, ERG, ESR1, ETS1, ETS2, EVI5, EZH2, EZR, F10, F11R, F7, FBL, FBXL3, FBXW11, FGF2, FGFR2, FLOT2, FOS, FOSB, FOXO3, FOXO4, FYN, GAB1, GAPDH, GATAD2B, GIPC1, GIT1, GJB3, GJB6, GLB1, GNA11, GNA12, GNA14, GNAI1, GNAQ, GNAS, GNB1, GNB2, GNG2, GNL3, GPSM2, GRIA2, GRIP1, GSK3B, GSN, GTF2H2, GTF2I, GUCY1A1, GUCY1A2, H2AX, H2AZ1, H2BC26, H2BC3, HCFC1, HDAC1, HDAC2, HDAC3, HDAC4, HDAC5, HES1, HEXIM1, HEY2, HIF1A, HMG20A, HMG20B, HMGB1, HMGB2, HNF4A, HNRNPA1, HNRNPC, HNRNPR, HNRNPU, HPS1, HSF1, HSF2, HSP90AB1, HSPA4, HSPA5, HSPA8, HUS1, IDH1, IFNB1, IGFBP3, IGLL1, ILF3, ING1, ING2, ING4, ING5, IQGAP1, ITCH, ITGA1, ITGA10, ITGA11, ITGA2, ITGA4, ITGA5, ITGA8, ITGA9, ITGAV, JAM2, JUN, JUND, KAT8, KCNA1, KCNA2, KCND2, KCNMA1, KCNQ1, KDM6A, KHDRBS1, KLK3, L3MBTL2, LDB1, LGALS1, LGALS3, LHCGR, LIN7A, LIN7C, LLGL1, LRP1, LSM6, LYN, MACROH2A1, MAGOH, MAP3K5, MAPK1, MAPK10, MAPK3, MBD2, MBD3, MCF2, MCM3, MCM4, MED12, MED13, MED13L, MED25, MICB, MLLT1, MORF4L1, MORF4L2, MPP3, MPP4, MRFAP1, MRPL20, MSX1, MT-ND4L, MXD1, MXI1, MYBL2, MYC, MYL6, N4BP2, NAA15, NAIP, NAP1L1, NCBP2, NCKAP1, NDUFV2, NEDD8, NEDD9, NFKB1, NHERF1, NHLH2, NMRK2, NONO, NOP56, NOS1, NOS3, NPM1, NR3C2, NUMB, NXF1, ONECUT1, ORAI1, OXSR1, P2RX7, P2RY2, P4HA3, P4HB, PABPC1, PARD6A, PARD6B, PARP1, PARVB, PAX9, PCGF1, PCGF6, PCSK4, PDE4D, PDIA3, PFN1, PFN2, PHC1, PI4KA, PIAS3, PIK3CA, PIK3R1, PKD2, PLCG1, PLCG2, PLD1, PLPP3, PMS2, POLR2A, POLR2B, POLR2J, POU2F1, POU2F2, POU5F1, PPP1CA, PPP1R13B, PPP2R1A, PPP2R5A, PPP3CA, PPP3CB, PPP4C, PPP6R3, PRDX1, PRKAA1, PRKAR2A, PRKAR2B, PRKCD, PRKCI, PRKCZ, PRMT1, PRPF40A, PRUNE1, PSEN1, PSEN2, PSMA2, PSMA4, PSMA5, PSMA7, PSMB5, PSMB6, PSMB7, PSMC1, PSMC2, PSMC3, PSMC4, PSMC5, PSMC6, PSME1, PSME2, PSME3, PTBP1, PTH1R, PTK2, PTK2B, RAB5A, RAB8A, RAD21, RAD51, RAD9A, RALY, RANBP9, RAP1A, RBBP4, RBBP7, RBL1, RBM39, RBMX, RBX1, RCOR1, RCOR3, RELA, RFC2, RFC4, RFC5, RGS19, RGS6, RHOA, RING1, RMND5A, RNF2, RNF40, RNF7, ROCK2, RPA2, RPL10, RPL13A, RPL14, RPL15, RPL17, RPL18A, RPL21, RPL22, RPL23A, RPL24, RPL26, RPL31, RPL36, RPL37A, RPL7, RPL7A, RPL9, RPLP1, RPLP2, RPP25, RPS10, RPS18, RPS2, RPS25, RPS26, RPS27, RPS27A, RPS4X, RPS7, RPSA, RUVBL1, RUVBL2, RXRB, RYBP, SAP30, SCAMP1, SCAMP2, SCAMP3, SCMH1, SFPQ, SGCA, SGCD, SGCE, SGCG, SH3GL3, SH3RF1, SHC1, SHC3, SIAH1, SIN3A, SIN3B, SIRT1, SKI, SKIC2, SKIL, SLC25A5, SLC7A8, SMAD1, SMAD2, SMAD3, SMAD4, SMAD7, SMAD9, SMARCA1, SMARCA2, SMARCA4, SMARCA5, SMARCC1, SMARCC2, SMARCD1, SMARCD2, SMARCD3, SMURF2, SNAP23, SNAP25, SNRNP200, SNRPA, SNRPA1, SNRPB, SNRPB2, SNRPF, SNRPN, SNX1, SNX2, SNX6, SOS1, SOX2, SPI1, SPOP, SPTLC2, SRC, SRSF1, SRSF2, SRSF4, SRSF5, SRSF6, SRSF9, ST13, STAG1, STAG2, STAT1, STAT2, STAT3, STK38, STK39, STT3A, STX11, STX12, STX1A, STX2, STX3, STX4, STX6, STX7, SUCLA2, SUCLG2, SUMO1, SUV39H1, SYNCRIP, TAF1, TAF11, TAF13, TAF4, TAF7, TAF9, TAF9B, TAL1, TARBP2, TBL1X, TBL1XR1, TBP, TCERG1, TCF12, TCF3, TCF4, TCF7L2, TFDP1, TFRC, TGFB1, TGFB3, TGM2, THRA, TIMM17A, TIMM17B, TIMM23, TIMP1, TLE1, TLE3, TLE4, TMEM50A, TNFRSF19, TNPO2, TOMM20, TOMM40, TOP1, TOP2B, TOR1A, TOR1B, TRA2B, TRAF2, TRAK1, TRAK2, TRIM33, TRPC1, TRPC3, TRPC4, TRPC7, TRPM6, TRPM7, TUBA1A, TUBB, TUBB1, TUSC3, TXNL4A, U2AF1, UBA52, UBE2D3, UBE2E1, UBE2L3, UBE2N, UBE2V2, ULBP1, ULBP3, UPF3A, UPF3B, USP9X, VAMP1, VAMP2, VAMP3, VAMP4, VAMP8, VANGL2, VASP, VAV1, VCP, VEGFC, VEGFD, VHL, VPS26B, VSNL1, WAS, WASF2, WASL, WDR5, WEE1, WNK1, YAF2, YBX1, YBX3, YES1, ZMYM2, ZRSR2

Column: supp_dsq019_dsq019supp_table1.xls-Sheet1-Supplementary_Table_S1
Caption: Supplementary Data
Genes (1705): A2M, ABL1, ACAD8, ACD, ACIN1, ACTA2, ACTB, ACTG1, ACTG2, ACTL6A, ACTN4, ACTR2, ACTR3, ACTR8, ADAM12, ADAM15, ADAM23, ADAM9, ADAR, ADRB1, ADRB2, AEBP2, AFF1, AGO2, AGPS, AHNAK, AHR, AIMP1, AIMP2, AKAP1, AKAP12, AKAP5, AKAP9, AKT1, AKT2, ALYREF, AMOT, AMOTL2, ANAPC10, ANAPC2, ANAPC5, ANAPC7, ANKHD1, ANXA6, AP1AR, AP1B1, AP1G1, AP1G2, AP1M1, AP1M2, AP1S1, AP1S2, AP3B1, AP3B2, AP3D1, AP3M1, AP3S1, AP3S2, AP4B1, AP4E1, AP4M1, APAF1, APBA1, APBB1, APBB1IP, APC, APEX1, APH1A, APH1B, API5, APP, AR, ARHGAP17, ARHGEF1, ARHGEF7, ARID1A, ARID1B, ARID2, ARID4A, ARID4B, ARNT, ARPC1B, ARPC2, ARPC3, ARPC5, ARRB2, ASB2, ASB6, ASCC1, ASCC2, ASCC3, ASF1A, ASF1B, ASH2L, ATF7IP, ATF7IP2, ATM, ATP5F1A, ATP5F1B, ATP5F1C, ATP5IF1, ATP5MF, ATP5PD, ATR, ATRX, ATXN7, AURKA, AURKB, AXIN1, BACH1, BARD1, BAZ1A, BAZ1B, BCAR1, BCAS2, BCL10, BCL2, BCL3, BCL6, BCOR, BEX2, BFAR, BGN, BIRC5, BLM, BLNK, BLOC1S1, BLOC1S2, BLOC1S3, BLOC1S4, BLOC1S6, BMI1, BMP2, BMP4, BMPR1A, BPY2C, BRCA1, BRCA2, BRD1, BRD4, BRD8, BRF1, BRIP1, BRIX1, BRK1, BRMS1, BRMS1L, BSG, BTK, BTRC, BUB1B, BUB3, C1QBP, CACNA1A, CACYBP, CALM3, CALR, CAMK2D, CAMLG, CAND1, CAP1, CAPRIN1, CAPZB, CARD11, CARM1, CASC3, CASK, CASP2, CASP8, CAV1, CAV3, CBL, CBX2, CBX3, CBX4, CBX5, CBX8, CCDC85B, CCL3L3, CCN1, CCN2, CCNA2, CCNB1, CCNB2, CCNC, CCND1, CCND2, CCND3, CCNE1, CCNH, CCNK, CCNT1, CCNT2, CCNY, CCT2, CCT3, CCT4, CCT5, CCT6A, CCT7, CCT8, CD151, CD19, CD28, CD2AP, CD2BP2, CD47, CD53, CD63, CD81, CD8A, CD9, CDC16, CDC20, CDC23, CDC27, CDC34, CDC40, CDC5L, CDC6, CDC7, CDC73, CDCA8, CDCP1, CDH1, CDH5, CDK12, CDK19, CDK2, CDK4, CDK5, CDK6, CDK7, CDK8, CDK9, CDKN1A, CDKN1B, CDKN2A, CDT1, CDYL, CEBPA, CECR2, CELSR3, CENPA, CENPB, CENPC, CENPH, CENPK, CENPO, CENPT, CENPU, CFAP20, CFL1, CFTR, CGB8, CHAD, CHAF1A, CHAF1B, CHD3, CHD4, CHEK1, CHEK2, CHMP1A, CHMP2A, CHMP2B, CHMP4A, CHMP4B, CHMP4C, CHMP5, CHMP6, CHRAC1, CHRNA4, CHRNB2, CHTF18, CHUK, CIB1, CIRBP, CITED1, CKAP5, CKMT1B, CKS1B, CLDN1, CLNS1A, CLP1, CLTC, CNTF, CNTNAP1, COG1, COG2, COG3, COG4, COG5, COG7, COIL, COL18A1, COL1A1, COL4A3, COL6A3, COP1, COPS2, COPS3, COPS4, COPS5, COPS6, COPS7A, COPS8, CORO2A, CPLX2, CPSF1, CPSF2, CPSF3, CPSF4, CPSF6, CRADD, CREB1, CREBBP, CRK, CRNKL1, CRY1, CRY2, CSNK2A1, CSNK2A2, CSNK2B, CSTF1, CSTF2, CSTF3, CTBP1, CTBP2, CTCF, CTDP1, CTNNB1, CTNNBL1, CTNND2, CTR9, CTSA, CTTN, CUL1, CUL2, CUL3, CUL4A, CUL4B, CUL5, CUL7, CYCS, CYFIP1, DAD1, DAG1, DAP3, DARS1, DAXX, DBF4, DCLRE1C, DCP1A, DCP2, DDB1, DDB2, DDX1, DDX17, DDX20, DDX21, DDX3X, DDX42, DDX5, DDX6, DERL1, DET1, DGCR8, DHX15, DHX16, DHX30, DHX38, DHX9, DICER1, DIS3, DIXDC1, DLL1, DLL4, DMAP1, DNM1, DNMT1, DNMT3A, DNMT3B, DNTT, DNTTIP2, DOCK1, DPF2, DPY30, DRAP1, DROSHA, DTNA, DTNBP1, DYNC1H1, DYSF, E2F1, E2F4, E2F5, E2F6, EAF2, EBNA1BP2, ECSIT, EDC3, EEA1, EED, EEF1A1, EEF1E1, EEF2, EFTUD2, EGFR, EHMT1, EHMT2, EIF1AX, EIF3D, EIF3E, EIF3F, EIF3G, EIF3H, EIF3I, EIF3K, EIF3L, EIF3M, EIF4A3, ELOC, ELP1, ELP3, EMILIN1, ENTPD1, EP300, EP400, EPC1, EPN1, EPRS1, EPS15, ERBB2, ERCC1, ERCC2, ERCC3, ERCC4, ERCC8, ERG, ERH, ESR1, ESS2, ETF1, ETS1, ETS2, EVI5, EWSR1, EXO1, EXOC1, EXOC2, EXOC3, EXOC4, EXOC5, EXOC7, EXOC8, EXOSC1, EXOSC10, EXOSC2, EXOSC3, EXOSC4, EXOSC5, EXOSC6, EXOSC7, EXOSC8, EXOSC9, EZH2, EZR, F10, F11R, F3, F7, FANCA, FANCB, FANCC, FANCD2, FANCE, FANCF, FANCG, FANCL, FANCM, FAU, FBH1, FBL, FBXL3, FBXW11, FBXW2, FBXW7, FBXW8, FCER2, FCGR1A, FEN1, FGF2, FGFR2, FHL1, FHL2, FHL3, FHL5, FIP1L1, FLOT2, FN1, FNTA, FNTB, FOS, FOSB, FOXG1, FOXH1, FOXO3, FOXO4, FUS, FYB1, FYN, GAB1, GAPDH, GATAD2B, GEMIN4, GEMIN5, GEMIN6, GEMIN7, GINS2, GINS4, GIPC1, GIT1, GJB3, GLB1, GLE1, GLMN, GMNN, GNA11, GNA12, GNA14, GNAI1, GNAQ, GNAS, GNB1, GNB2, GNG2, GNL3, GNPAT, GPAA1, GPS1, GPS2, GPSM2, GRB2, GRIA2, GRIP1, GRN, GSK3B, GSN, GTF2A1, GTF2A2, GTF2B, GTF2E1, GTF2E2, GTF2F1, GTF2F2, GTF2H1, GTF2H2, GTF2H3, GTF2H4, GTF2H5, GTF2I, GTF3A, GTF3C1, GTF3C2, GTF3C3, GTF3C4, GTF3C5, GUCY1A1, GUCY1A2, GUCY1B1, H2AC8, H2AX, H2AZ1, H2BC26, H2BC3, H3-3B, H3C12, H4C16, HAT1, HBA2, HCFC1, HCST, HDAC1, HDAC2, HDAC3, HDAC4, HDAC5, HDLBP, HES1, HESX1, HEXIM1, HEY2, HGF, HGS, HIF1A, HIP1R, HIPK2, HIRA, HLA-B, HMG20A, HMG20B, HMGB1, HMGB2, HNF4A, HNRNPA1, HNRNPC, HNRNPR, HNRNPU, HPR, HPS1, HPS4, HPS5, HPS6, HSF1, HSF2, HSP90AB1, HSPA1B, HSPA4, HSPA5, HSPA8, HSPD1, HTATSF1, HUS1, HUWE1, IARS1, ICAM4, IDH1, IFI35, IFNAR1, IFNAR2, IFNB1, IGF1, IGFALS, IGFBP3, IGLL1, IKBKB, IKBKG, IL12A, IL12B, IL12RB1, IL12RB2, IL2RG, IL4, IL4R, IL6ST, ILF2, ILF3, IMP3, IMP4, INCENP, ING1, ING2, ING4, ING5, INSR, INTS1, INTS10, INTS11, INTS4, INTS9, IPO13, IQGAP1, IRF3, IRF9, IRS1, ITCH, ITGA1, ITGA10, ITGA11, ITGA2, ITGA2B, ITGA3, ITGA4, ITGA5, ITGA6, ITGA7, ITGA8, ITGA9, ITGAE, ITGAM, ITGAV, ITGB1, ITGB2, ITGB3, ITGB3BP, ITGB4, ITGB5, ITGB6, ITGB7, ITGB8, ITK, ITPR1, ITPR3, JADE1, JAK2, JAM2, JUN, JUND, KANSL1, KARS1, KAT6A, KAT6B, KAT7, KAT8, KCNA1, KCNA2, KCND2, KCNMA1, KCNQ1, KDM1A, KDM6A, KHDRBS1, KIF11, KIF23, KIF4A, KLK3, KLRK1, KMT2A, KPNB1, L3MBTL2, LAMA3, LAMA4, LAMA5, LAMB1, LAMC1, LARS1, LAT, LCK, LCP2, LDB1, LENG8, LEPR, LGALS1, LGALS3, LHCGR, LIG1, LIG3, LIG4, LIN7A, LIN7C, LIN9, LINGO1, LLGL1, LMO2, LMO4, LRP1, LSM1, LSM10, LSM11, LSM2, LSM3, LSM4, LSM5, LSM6, LSM8, LTA, LTB, LTBR, LUC7L2, LYAR, LYN, MACROH2A1, MAD2L1, MAEA, MAGOH, MALT1, MAML1, MAP2K4, MAP3K11, MAP3K4, MAP3K5, MAP3K7, MAP3K7CL, MAP3K8, MAPK1, MAPK10, MAPK3, MATR3, MAX, MBD1, MBD2, MBD3, MCF2, MCM2, MCM3, MCM4, MCM5, MCM6, MCM7, MCM8, MCRS1, MDC1, MDM2, MEAF6, MECP2, MED10, MED11, MED12, MED13, MED13L, MED14, MED15, MED16, MED17, MED18, MED19, MED21, MED22, MED25, MED26, MED27, MED28, MED29, MED30, MED31, MED4, MED6, MED8, MED9, MEN1, MEP1A, MEP1B, MET, MFAP1, MICA, MICB, MIS12, MLH1, MLLT1, MLST8, MMP14, MMP2, MMP9, MNAT1, MOCS2, MORF4L1, MORF4L2, MPDZ, MPHOSPH10, MPP3, MPP4, MRE11, MRFAP1, MRPL10, MRPL12, MRPL17, MRPL20, MRPL28, MRPL38, MRPL4, MRPL42, MRPL44, MRPL9, MRPS12, MRPS18B, MRPS22, MRPS26, MRPS31, MRPS34, MRPS6, MRPS9, MS4A1, MSH2, MSH3, MSH4, MSH5, MSH6, MSX1, MT-CO2, MT-ND1, MT-ND2, MT-ND3, MT-ND4L, MTA1, MTA2, MTA3, MTOR, MTREX, MUS81, MXD1, MYBBP1A, MYBL2, MYC, MYCBP, MYH10, MYH9, MYL6, N4BP2, NAA15, NAIP, NAP1L1, NASP, NBN, NCAPD2, NCAPD3, NCAPG2, NCAPH, NCBP1, NCBP2, NCKAP1, NCOA1, NCOA2, NCOA3, NCOA6, NCOR1, NCOR2, NCSTN, NDUFA1, NDUFA13, NDUFA5, NDUFA6, NDUFA7, NDUFAF1, NDUFB1, NDUFB10, NDUFB3, NDUFB8, NDUFB9, NDUFS1, NDUFS6, NDUFS7, NDUFV1, NDUFV2, NDUFV3, NEDD8, NEDD9, NEIL1, NEIL2, NEK9, NELFA, NELFCD, NELFE, NEU1, NFATC2, NFKB1, NFKBIA, NFRKB, NGFR, NHEJ1, NHERF1, NHLH2, NME1-NME2, NMI, NMRK2, NOLC1, NONO, NOP56, NOS1, NOS3, NOSTRIN, NOTCH1, NOTCH2, NPM1, NR3C2, NRP1, NSL1, NTRK1, NUCLEOLIN, NUDT21, NUF2, NUMA1, NUMB, NUP107, NUP133, NUP155, NUP160, NUP37, NUP42, NUP43, NUP85, NUP93, NUP98, NXF1, OGT, ONECUT1, OPTN, ORAI1, ORC1, ORC2, ORC3, ORC4, ORC5, ORC6, OXSR1, P2RY2, P4HA3, P4HB, PABPC1, PALS1, PARD3, PARD6A, PARD6B, PARN, PARP1, PARVB, PATJ, PAX6, PAX9, PAXIP1, PBRM1, PCGF1, PCGF6, PCNA, PCSK4, PDCD6, PDCD7, PDE4D, PDGFRA, PDIA3, PEDS1, PFDN1, PFDN2, PFDN4, PFDN5, PFDN6, PFN1, PFN2, PHAX, PHC1, PHC2, PHF21A, PI4KA, PIAS3, PICK1, PIDD1, PIGA, PIGC, PIGH, PIGK, PIGQ, PIGT, PIK3C2B, PIK3C3, PIK3CA, PIK3R1, PIK3R4, PKD1, PKD2, PKHD1, PLAUR, PLCG1, PLCG2, PLD1, PLPP3, PLRG1, PMF1, PML, PMS1, PMS2, PNKP, PNN, POLA1, POLA2, POLB, POLD1, POLD2, POLD3, POLD4, POLE, POLE2, POLE3, POLE4, POLH, POLR2A, POLR2B, POLR2C, POLR2D, POLR2E, POLR2F, POLR2G, POLR2H, POLR2I, POLR2J, POLR2K, POLR2L, POP1, POP4, POP5, POP7, POT1, POU2AF1, POU2F1, POU2F2, POU5F1, PPARGC1A, PPIE, PPIH, PPIL1, PPIL2, PPIL3, PPM1D, PPM1G, PPP1CA, PPP1R10, PPP1R12A, PPP1R13B, PPP2R1A, PPP2R5A, PPP3CA, PPP3CB, PPP4C, PPP4R2, PPP6R3, PRDX1, PRIM1, PRKAA1, PRKAR2A, PRKAR2B, PRKCA, PRKCD, PRKCI, PRKCZ, PRKDC, PRKRIP1, PRL, PRLR, PRMT1, PRMT5, PRNP, PRP4K, PRPF18, PRPF19, PRPF3, PRPF4, PRPF40A, PRPF6, PRPF8, PRUNE1, PSEN1, PSEN2, PSENEN, PSMA1, PSMA2, PSMA3, PSMA4, PSMA5, PSMA6, PSMA7, PSMB1, PSMB2, PSMB3, PSMB4, PSMB5, PSMB6, PSMB7, PSMC1, PSMC2, PSMC3, PSMC3IP, PSMC4, PSMC5, PSMC6, PSMD1, PSMD10, PSMD11, PSMD12, PSMD13, PSMD2, PSMD4, PSMD5, PSMD6, PSMD7, PSMD8, PSMD9, PSME1, PSME2, PSME3, PTBP1, PTCD3, PTF1A, PTGES3, PTH1R, PTK2, PTK2B, PTPN11, PTPN2, PTPRB, PUF60, PWP1, PXN, RAB5A, RAB8A, RACGAP1, RACK1, RAD1, RAD17, RAD21, RAD50, RAD51, RAD51B, RAD51C, RAD51D, RAD52, RAD9A, RAF1, RALBP1, RALY, RAN, RANBP1, RANBP9, RAP1A, RARS1, RASA1, RB1, RBBP4, RBBP5, RBBP7, RBBP8, RBL1, RBM12, RBM14, RBM17, RBM39, RBM8A, RBMX, RBX1, RCOR1, RCOR3, RELA, RELB, REST, RET, RFC1, RFC2, RFC3, RFC4, RFC5, RGS19, RGS6, RHOA, RING1, RINT1, RMND5A, RNF123, RNF2, RNF40, RNF7, RNPS1, RO60, ROCK2, RPA1, RPA2, RPA3, RPL10, RPL11, RPL12, RPL13, RPL13A, RPL14, RPL15, RPL17, RPL18A, RPL21, RPL22, RPL23, RPL23A, RPL24, RPL26, RPL28, RPL29, RPL30, RPL31, RPL35A, RPL36, RPL37A, RPL38, RPL4, RPL41, RPL5, RPL6, RPL7, RPL7A, RPL9, RPLP0, RPLP1, RPLP2, RPN1, RPN2, RPP14, RPP21, RPP25, RPP30, RPP38, RPP40, RPS10, RPS11, RPS13, RPS14, RPS15, RPS15A, RPS18, RPS19, RPS2, RPS20, RPS21, RPS25, RPS26, RPS27, RPS27A, RPS3, RPS3A, RPS4X, RPS6, RPS7, RPS9, RPSA, RREB1, RSF1, RTN4, RTN4R, RUVBL1, RUVBL2, RXRB, RYBP, SAP130, SAP18, SAP30, SART1, SCAMP1, SCAMP2, SCAMP3, SCG2, SCMH1, SCRIB, SCYL1, SCYL2, SERF2, SERPINA5, SERPIND1, SETDB1, SF1, SF3A1, SF3A2, SF3A3, SF3B1, SF3B2, SF3B3, SF3B4, SFI1, SFPQ, SGCA, SGCB, SGCD, SGCE, SGCG, SH3GL3, SH3KBP1, SH3RF1, SHC1, SHC3, SHCBP1, SIAH1, SIN3A, SIN3B, SIRT1, SKI, SKIC2, SKIC3, SKIC8, SKIL, SKP2, SLC25A5, SLC3A2, SLC7A8, SLU7, SMAD1, SMAD2, SMAD3, SMAD4, SMAD7, SMARCA1, SMARCA2, SMARCA4, SMARCA5, SMARCB1, SMARCC1, SMARCC2, SMARCD1, SMARCD2, SMARCD3, SMARCE1, SMC1A, SMC2, SMC3, SMC4, SMN2, SMNDC1, SMURF2, SNAP23, SNAP25, SNAP29, SNAPC1, SNAPC2, SNAPC3, SNAPC4, SNAPC5, SND1, SNF8, SNRNP200, SNRNP40, SNRPA, SNRPA1, SNRPB, SNRPB2, SNRPC, SNRPD1, SNRPD2, SNRPD3, SNRPE, SNRPF, SNRPG, SNRPN, SNU13, SNUPN, SNW1, SNX1, SNX2, SNX4, SNX6, SORT1, SOS1, SOX2, SP1, SPC25, SPEN, SPI1, SPOP, SPP1, SPTLC1, SPTLC2, SRA1, SRC, SRCAP, SRP14, SRPK1, SRRM1, SRRM2, SRSF1, SRSF11, SRSF2, SRSF4, SRSF5, SRSF6, SRSF7, SRSF9, SSB, SSPN, SSRP1, ST13, STAG1, STAG2, STAT1, STAT2, STAT3, STAT6, STK38, STK39, STON2, STRAP, STT3A, STUB1, STX11, STX12, STX16, STX1A, STX2, STX3, STX4, STX6, STX7, SUB1, SUCLA2, SUCLG1, SUCLG2, SUDS3, SUMO1, SUMO3, SUPT16H, SUPT3H, SUPT4H1, SUPT5H, SUPT7L, SUV39H1, SUZ12, SVIL, SYK, SYMPK, SYN1, SYN2, SYNCRIP, SYVN1, TAB1, TAB2, TACC1, TADA2A, TADA3, TAF1, TAF10, TAF11, TAF12, TAF13, TAF15, TAF2, TAF3, TAF4, TAF4B, TAF5, TAF6, TAF6L, TAF7, TAF9, TAF9B, TAL1, TAMALIN, TARBP2, TARDBP, TBL1X, TBL1XR1, TBL3, TBP, TBPL1, TCERG1, TCF12, TCF3, TCF4, TCF7L2, TCOF1, TERF1, TERF2, TERF2IP, TFDP1, TFIP11, TFPI, TFRC, TGFB1, TGFB3, TGFBI, TGFBR1, TGFBR2, TGM2, THBS1, THBS2, THOC1, THOC5, THOC7, THRA, THRAP3, TIMM17A, TIMM17B, TIMM23, TIMM44, TIMM50, TIMP1, TINF2, TJP1, TLE1, TLE2, TLE3, TLE4, TLN1, TMEM50A, TNC, TNFRSF11A, TNFRSF19, TNFSF13, TNIP2, TNKS, TNKS2, TNPO2, TOE1, TOMM20, TOMM40, TOP1, TOP2B, TOP3A, TOPBP1, TOR1A, TOR1B, TP53, TP53BP1, TRA2B, TRAF2, TRAF6, TRAK1, TRAK2, TRAP1, TRIM23, TRIM25, TRIM28, TRIM33, TRIP4, TRIR, TRPC1, TRPC3, TRPC4, TRPC7, TRPM6, TRPM7, TRRAP, TSC1, TSC2, TSG101, TUBA1A, TUBB, TUBB1, TUBB3, TUFM, TUSC3, TWSG1, U2AF1, U2AF2, UBA3, UBA52, UBAC1, UBE2D3, UBE2E1, UBE2L3, UBE2N, UBE2V2, UIMC1, ULBP1, ULBP3, UPF1, UPF2, UPF3A, UPF3B, USP1, USP39, USP9X, UTRN, VAMP1, VAMP2, VAMP3, VAMP4, VAMP7, VAMP8, VANGL2, VASP, VAV1, VBP1, VCAM1, VCP, VDR, VEGFC, VEGFD, VHL, VPREB1, VPS11, VPS16, VPS18, VPS25, VPS26B, VPS28, VPS29, VPS35, VPS36, VPS37B, VPS37C, VPS39, VPS72, VSNL1, VTI1A, VTI1B, VTN, WAS, WASF2, WASL, WBP11, WDR5, WDR77, WEE1, WIPF1, WNK1, WRN, WTAP, XAB2, XPA, XPO1, XPO5, XRCC1, XRCC2, XRCC3, XRCC4, XRCC5, XRCC6, XRN1, XRN2, YAF2, YBX1, YBX3, YEATS4, YES1, YY1, ZBTB17, ZBTB33, ZCCHC8, ZEB1, ZEB2, ZFYVE9, ZMYM2, ZNF350, ZNHIT1, ZRSR2, ZW10, ZWINT
